Gene lists read by software from the paper's tables and supplementary files (Rummagene). Names were converted to human gene symbols, whatever the organism studied; row order is not kept.

Genes (1188): AARSD1, ABCC1, ABCC5, ABCF3, ABHD12, ABHD6, ACADL, ACADVL, ACLY, ACO2, ACTG2, ADA2, ADAD1, ADAM17, ADAM18, ADAM22, ADAMTSL3, ADARB2, ADCYAP1R1, ADGRD1, ADGRV1, AFG2A, AFG2B, AGBL5, AHDC1, AHRR, AIF1L, AIFM3, AKAP10, AKIRIN2, AKR1A1, ALDH16A1, ALDH3A1, ALG3, ALKBH5, ALOX12B, ALOX5, ALOXE3, ALPK3, ALYREF, AMN1, ANAPC11, ANAPC16, ANKMY1, ANKRD16, ANKRD26, ANKRD44, ANKRD6, ANO2, ANO7, ANTXR1, ANTXR2, AOX1, AP1G1, AP2M1, AP3B2, APLP1, APOE, AQP1, AQP12B, AQR, ARCN1, ARHGAP26, ARHGAP33, ARHGDIA, ARMC10, ARRDC3, ASAP1, ASAP2, ASCC1, ASGR1, ASGR2, ASH1L, ASPSCR1, ASXL3, ATG2A, ATG4B, ATOH7, ATP10A, ATP11B, ATP6V0A1, ATP6V1C1, ATPAF2, ATXN1L, AURKB, AZIN2, B3GALNT2, B3GALT5, B3GNT5, B4GALNT3, BAIAP2L1, BBC3, BBS9, BCAM, BCL2L13, BCL3, BCO2, BEAN1, BEST4, BICD1, BID, BLM, BLOC1S3, BLTP1, BLTP3B, BMI1, BMP2, BMPER, BOK, BOLA2B, BORCS6, BPNT2, BRCA2, BRI3, BRIP1, BRWD1, BTBD19, BTRC, CAB39L, CABLES2, CACNA1B, CACNA1D, CACNA2D1, CADM2, CADM4, CALB2, CAMK1D, CAMK2B, CAMK2N2, CAMTA1, CAPN10, CATSPER3, CAV1, CAV2, CAVIN1, CBLC, CBX4, CBX8, CC2D2A, CCAR1, CCDC146, CCDC150, CCDC152, CCDC17, CCDC3, CCDC39, CCDC57, CCDC77, CCDC88A, CCDC9, CCNYL1, CCR10, CCR3, CCR6, CD274, CD37, CD5L, CD68, CDC27, CDC42BPG, CDH4, CDH5, CDHR2, CDK13, CDKAL1, CEACAM16, CEACAM18, CEACAM19, CECR2, CEMIP, CENPL, CENPM, CENPX, CEP20, CEP78, CFAP206, CFAP36, CFAP54, CFAP61, CFAP70, CHADL, CHCHD7, CHD3, CHD4, CHDH, CHRNA4, CHST4, CHURC1, CIC, CISD3, CKAP2, CKM, CLCN2, CLDN7, CLHC1, CLMP, CLP1, CLPB, CLTB, CMKLR2, CMPK1, CMTR2, CNTNAP1, COASY, COL11A1, COL20A1, COL23A1, COL4A3, COL4A4, COL9A3, COLEC10, COLGALT2, COMMD10, COMMD3, COPB1, COPRS, COPS3, COQ5, CORO1A, COX4I1, COX6A1, CPEB1, CPSF3, CRACR2A, CRB2, CRISPLD1, CRNKL1, CROCC2, CRTC3, CSAD, CSDC2, CTC1, CTDNEP1, CTNNA1, CTNND1, CTU1, CUEDC1, CUL7, CUL9, CUX1, CWH43, CXCL5, CXXC5, CYB5D1, CYP27A1, CYP2B6, CYS1, CYSTM1, DACT3, DARS2, DCAF15, DCAF6, DCUN1D1, DCXR, DDIT4, DDX21, DDX50, DELE1, DENND1A, DENND5B, DESI1, DGCR2, DGKI, DGUOK, DHX58, DIP2C, DIS3, DKKL1, DLG4, DLGAP4, DMRTB1, DNA2, DNAH2, DNAJB12, DNAJB2, DNAJB9, DNAJC1, DNAJC18, DNAJC9, DNPEP, DOC2A, DOCK4, DPH6, DPH7, DRC3, DRG2, DTYMK, DUOX1, DUOX2, DUOXA1, DUOXA2, DUS1L, DUSP28, DVL2, DVL3, DYNLL1, DYNLT4, E2F3, EBF4, ECE2, ECSCR, EDN3, EEF1B2, EFCAB13, EFEMP1, EFNB3, EHD1, EIF4A1, EIF4B, EIF4E1B, EIF4G1, ELL, ELP4, ELP5, EMC2, EMC8, ENDOG, ENPP6, ENTPD6, EP300, ERBB4, ERBIN, ERCC2, ESR2, ESS2, ETAA1, ETFA, EVI5, EVX1, EXOC3, EXOC3L2, EXT1, EYA1, EZH1, FAF2, FAM131A, FAM149B1, FAM184B, FAM209A, FAM221A, FAM240A, FAM241B, FANCA, FARP2, FASN, FBXL5, FBXO22, FBXO3, FBXW11, FBXW7, FCRL5, FDPS, FES, FGFR4, FIBCD1, FJX1, FKBP1A, FKRP, FLII, FLRT3, FLT3LG, FNIP2, FOXM1, FRY, FURIN, FXR2, FZD5, G6PC1, GABARAP, GABPB2, GAPDH, GATC, GATM, GBP4, GCGR, GCN1, GCNT7, GDAP1L1, GDI2, GFY, GHDC, GHITM, GHRHR, GHSR, GID4, GJD3, GK5, GKN1, GLCCI1, GLIS1, GLRA3, GNAS, GNAT3, GNB1L, GON4L, GORAB, GPBP1L1, GPC1, GPR31, GPR35, GPRIN1, GPS1, GPX2, GRB10, GRID2, GRIP1, GSAP, GSC2, GUCY1A2, HAUS6, HCRT, HCST, HDAC9, HDDC3, HDHD5, HDLBP, HELB, HERC3, HES7, HHEX, HIBCH, HIPK3, HIRIP3, HIVEP1, HIVEP3, HK3, HKDC1, HMGA2, HNF4G, HNRNPH3, HOXA10, HOXA11, HOXA13, HOXB1, HOXB2, HOXB3, HOXC10, HOXC11, HOXC12, HOXC13, HOXC6, HOXC8, HOXC9, HP1BP3, HPCAL1, HSD17B1, HSF5, HSPA2, HSPB6, HSPB9, IAH1, ICA1, ID2, IDH2, IDO1, IFFO1, IFT46, IGF1, IGF1R, IGFBP4, IGFBP6, IGFLR1, IGIP, IGSF23, IKZF2, IL13, IL17RA, IL18R1, IL18RAP, IL2, IL21, IL33R, INA, INAFM1, ING5, INO80D, INO80E, INSL6, INSM1, INTS2, IPO7, IQSEC3, IRAG1, IRAK3, IRF8, IRGC, IRX5, ISLR2, ISYNA1, ITGB1BP1, ITGB7, ITPR2, JAK1, JAK2, JAKMIP2, KALRN, KANSL1, KANSL1L, KASH5, KAT2A, KCNA5, KCNAB3, KCNH1, KCNH4, KCNN4, KCNQ1, KCNQ2, KCNQ3, KCNRG, KDM5A, KDM6B, KIAA1549L, KIDINS220, KIF1A, KIF20B, KIF2C, KIF6, KIFBP, KIRREL2, KL, KLC3, KLC4, KLF11, KLHDC3, KLHL10, KLHL11, KLHL20, KLHL24, KLHL27, KLHL6, KLK10, KLK11, KLK12, KLK13, KLK14, KLK5, KLK6, KLK7, KLK8, KLK9, KMT2A, KMT2B, KMT2E, KPTN, KRT23, KRT39, KRT40, KRT81, KRTAP1-1, KRTAP3-1, KRTAP3-3, KYAT1, L3MBTL2, LACTB2, LAMA5, LAMC3, LAT, LAYN, LBX1, LCORL, LDB2, LEPR, LIN37, LINGO1, LLGL1, LLPH, LMO2, LNX1, LPAR5, LRP3, LRRC45, LRRC74B, LRRC8D, LRRTM2, LSMEM1, LYN, LYSMD1, LYST, LZTR1, MACROD2, MAFG, MAGI2, MAL2, MAN2A2, MAN2B1, MAP3K6, MAP6D1, MAPRE3, MARCO, MARK4, MARVELD3, MAST2, MAST4, MASTL, MATR3, MAVS, MBOAT2, MC1R, MCCC1, MCF2L2, MCRIP1, MCU, MDFI, MED13, MED19, MED27, MEGF6, MEGF8, MEIS1, MFSD6, MICAL3, MICU1, MIEF2, MKLN1, MLKL, MLLT10, MLLT6, MLX, MMACHC, MORN5, MOS, MPDU1, MPDZ, MPPED2, MRGBP, MRPL2, MRPL41, MRPL42, MRPL51, MRPS16, MRTFB, MS4A2, MS4A7, MTCL2, MTERF4, MTIF2, MTMR4, MXD3, MYADML2, MYBPC1, MYH11, MYO15A, MYO6, MYPN, MZB1, NAA16, NAA20, NAA38, NAGA, NAGLU, NAP1L5, NAPA, NAPEPLD, NASP, NCAPD2, NCAPD3, NCAPG, NCOA2, NDFIP2, NDUFA6, NDUFA8, NDUFS1, NECTIN2, NEURL1, NEUROD6, NEUROG3, NFATC2, NFATC2IP, NFKBID, NKAIN3, NKPD1, NLGN1, NMS, NOP2, NOTUM, NPAS2, NPB, NPHS1, NRCAM, NRG3, NRP2, NSD1, NSFL1C, NSMCE2, NT5C3A, NT5C3B, NT5DC3, NT5M, NTNG2, NTSR1, NUAK1, NUDCD3, NUDT4, NUP214, NXPH1, ODAD1, ODC1, OGFR, OIT3, OR13A1, OR4K14, OR4K5, ORC3, OSER1, P2RX6, P4HA1, P4HB, PAFAH1B3, PAG1, PAIP2, PANK1, PANK2, PARL, PARP11, PARPBP, PASK, PATJ, PAX6, PBLD, PCBD2, PCDH12, PCGF2, PCGF6, PCMTD1, PCYOX1, PCYT2, PDCD1, PDCD6, PDCL3, PDE1C, PDE8A, PDS5B, PEMT, PER1, PEX5L, PEX6, PFAS, PFDN1, PGR, PHETA2, PHF23, PHF5A, PHLDB1, PHLPP2, PIBF1, PIGP, PIH1D1, PIK3R3, PIP4K2A, PIP4K2B, PITX1, PLA2G12B, PLAG1, PLAUR, PLCE1, PLCG1, PLD3, PLEKHH3, PLGRKT, PLIN2, PLK3, PLOD3, PLPPR1, PMCH, PMEPA1, PML, PMM1, PMPCB, PNPLA7, PNPLA8, PNPT1, POGZ, POLR2A, POLR2H, POLR3H, POMT1, PON2, PON3, POU3F3, POU4F3, PPIC, PPM1B, PPM1L, PPP1CC, PPP1R13L, PPP1R17, PPP1R27, PPP1R36, PPP1R37, PPP1R7, PPP2R2B, PPP2R5D, PPP4R3B, PRC1, PRDM11, PRDM14, PRDM16, PRDX1, PRELID1, PRKACB, PRKD2, PRMT8, PROB1, PRODH2, PROSER3, PRPSAP2, PRR19, PRRC2B, PRRT1B, PSAT1, PSD2, PSENEN, PSMA1, PSMB3, PSMB4, PSMC3IP, PSMD2, PSMG1, PTCH2, PTEN, PTH2, PTK7, PTPN12, PTPN13, PTPRM, PTPRN, PTS, PURA, PVR, PXK, PXN, PYCR1, PYGB, QSER1, R3HDM1, RAB15, RAB24, RAB35, RAB5C, RAB6B, RAC3, RAD50, RAI1, RALGAPA2, RAMP2, RANGAP1, RANGRF, RAPGEF1, RARA, RARS2, RASAL2, RBBP8NL, RCCD1, RCOR3, RESF1, RESP18, RETREG3, RFNG, RFWD3, RFX1, RHBDD1, RHNO1, RIN2, RIPPLY3, RNF180, RNF227, RNF24, RNF43, RNF44, RNPEPL1, ROBO2, RP9, RPE, RPL27, RPLP0, RPP14, RPS17, RPS20, RPS21, RPS27A, RPS3A, RPS8, RRAGA, RRAGD, RRM2, RRP36, RTF2, RTKN2, RTN4, RTP5, RUFY2, RUNDC1, RUSC1, RXFP2, SACK1G, SAE1, SAMHD1, SAT2, SAXO1, SBF2, SBK1, SCAPER, SCLY, SCNM1, SCUBE1, SDHA, SDR16C5, SELENOH, SELENOP, SEMA3C, SEMA6C, SENP3, SERPING1, SETDB2, SGF29, SGO2, SGPP1, SH2D5, SH3D19, SH3PXD2A, SHBG, SHMT1, SIK2, SIL1, SIRPB2, SIRPD, SIRT7, SKIDA1, SLC10A2, SLC14A2, SLC16A7, SLC17A7, SLC1A5, SLC23A1, SLC24A3, SLC25A1, SLC25A16, SLC25A21, SLC25A33, SLC25A35, SLC28A1, SLC2A4, SLC35A1, SLC39A10, SLC3A1, SLC43A1, SLC47A2, SLC4A4, SLC5A10, SLC5A4, SLC5A9, SLC6A12, SLC6A13, SLC6A16, SLC7A10, SLC7A11, SLC7A4, SLC8A2, SLC9A3, SLC9A4, SLCO2A1, SLCO4A1, SLX1A, SMCR8, SMDT1, SMG6, SMG9, SMIM33, SMOX, SMTNL1, SNCB, SNED1, SNRPB, SNX24, SNX31, SOAT2, SOCS2, SORCS3, SORD, SOX1, SOX15, SOX2, SP3, SPAG16, SPAG6, SPATA24, SPIRE2, SPNS1, SPOCK1, SPOUT1, SPPL3, SPRYD3, SPRYD7, SREK1, SRF, SRGN, SRRM5, SRSF9, SSBP4, STAB2, STARD13, STARD3NL, STAT3, STAT5A, STAT5B, STAU2, STIL, STING1, STK25, STOX1, STRN4, STXBP4, SULT1A1, SUPT4H1, SUPV3L1, SYNE2, SYT13, SYTL1, TAF4, TAFA2, TAOK2, TAT, TBC1D13, TBX1, TBX3, TBX5, TCF20, TCF25, TCFL5, TEAD2, TEF, TET1, TEX14, TEX47, TFAP2C, TFDP2, TFEB, TFRC, TGS1, THAP4, THAP5, THAP7, THPO, TIA1, TIMM10, TIPE2, TLDC2, TM4SF4, TM9SF2, TMBIM4, TMC2, TMEM107, TMEM121B, TMEM131, TMEM145, TMEM170B, TMEM201, TMEM214, TMEM219, TMEM222, TMEM25, TMEM68, TMEM69, TMEM88, TMOD4, TMX2, TNFRSF13C, TNFSF10, TNFSF12, TNFSF13, TNK2, TNS2, TOB2, TOM1L2, TOMM40, TOP2A, TOP3A, TOPBP1, TOR1A, TOR1B, TP53, TP53I11, TP73, TPRG1L, TRABD2B, TRAM1, TRAPPC6A, TRIAP1, TRIM13, TRIM44, TRPC3, TRPM4, TRUB1, TSPAN15, TSPAN17, TSPAN18, TSPAN9, TSPOAP1, TSSK1B, TSSK2, TTC14, TTC17, TTC3, TTC36, TTN, TUBA3E, TUBB3, TUBG1, TUBG2, TULP3, TUSC1, TXNDC15, TXNDC8, TXNRD1, TYROBP, U2AF1L4, UBE2D2, UBE2F, UBE2N, UBE2Q2, UBE2W, UCK1, UIMC1, ULK2, UMPS, UNC45A, UNC5A, UNC80, USP20, USP47, UTP6, VAMP2, VEZF1, VPS25, VPS36, VPS72, VPS8, VWA5B2, WASF2, WASHC5, WBP2NL, WDR37, WDTC1, WRAP53, WRAP73, WWOX, XRCC6, YEATS2, YME1L1, YPEL4, YTHDF2, ZAR1L, ZBTB1, ZBTB18, ZBTB25, ZBTB32, ZC3H7B, ZCCHC7, ZDHHC5, ZEB1, ZER1, ZFHX4, ZHX3, ZNF112, ZNF114, ZNF143, ZNF19, ZNF22, ZNF23, ZNF276, ZNF277, ZNF285, ZNF346, ZNF385B, ZNF428, ZNF541, ZNF576, ZNF592, ZNF710, ZNF74, ZNF740, ZNF770, ZNF804A, ZNF804B, ZNF821, ZNF831, ZNRF1, ZRANB3
Column: DataSheet1.xlsx-Table_S7-Unnamed_4
Caption: Click here for additional data file

Genes (1456): AAK1, AASS, ABCA12, ABCB4, ABI1, ABI2, ABL2, ABLIM3, ACACB, ACADVL, ACBD5, ACIN1, ACLY, ACO2, ACOD1, ACTL6A, ACTN4, ACTR2, ADAD1, ADAM12, ADAM17, ADAM21, ADAM23, ADAM29, ADAM33, ADAMTS6, ADAMTSL3, ADARB2, ADCY2, ADCY7, ADGRB1, ADGRB3, ADGRD1, ADGRL3, ADIPOR2, ADK, ADO, ADORA1, ADSS2, AFAP1L1, AFF3, AGBL1, AGBL4, AGBL5, AGFG2, AGMO, AHDC1, AIF1L, AIFM2, AKAP9, AKR1A1, AKT2, AKT3, ALDH6A1, ALKBH3, ALPK3, ALYREF, AMBN, ANAPC11, ANAPC16, ANAPC5, ANKIB1, ANKMY1, ANKRD13D, ANKRD34A, ANKRD37, ANKRD45, ANO2, ANO7, ANPEP, ANXA1, ANXA4, ANXA9, AP1B1, AP1G1, AP1S1, AP3B2, AP3D1, AP5S1, APH1A, APH1B, APLF, APOBR, APOD, APOL3, APPL2, ARAP1, ARHGAP26, ARHGAP35, ARHGAP42, ARHGEF12, ARID1A, ARID5B, ARL1, ARL4D, ARMC3, ARMH3, ART1, ARTN, ARVCF, ASCC1, ASPH, ASRGL1, ATF7IP, ATG101, ATG16L2, ATG4B, ATOH7, ATOH8, ATP2A1, ATP2B2, ATP6V0A1, ATP6V0B, ATP8B4, ATPAF2, ATRN, ATXN1L, ATXN2L, AUTS2, AXDND1, AZIN1, AZIN2, B3GALNT2, B4GALNT3, B4GALT2, BACH2, BAK1, BANP, BAX, BBOF1, BBS9, BCAR1, BCAR3, BCAS4, BCKDHB, BCL2, BEAN1, BEST2, BEST4, BICDL1, BLM, BLTP1, BMI1, BMP6, BMPER, BRAF, BRCA2, BRSK2, BRWD1, BST1, BTBD16, BTBD9, C1S, C8G, CA10, CA14, CA5A, CABCOCO1, CABIN1, CABP4, CACNA1B, CACNA1E, CACNA2D4, CADM1, CALB2, CALN1, CAMKK2, CAMTA1, CAPN10, CAPN12, CAPS, CARNS1, CATSPER3, CAVIN1, CBX5, CBX7, CC2D2A, CCDC150, CCDC157, CCDC163, CCDC17, CCDC171, CCDC18, CCDC27, CCDC33, CCDC57, CCDC62, CCDC77, CCDC82, CCDC88A, CCKAR, CCL24, CCL26, CCM2, CCND1, CCND3, CCNP, CCNY, CCR10, CCR7, CD164L2, CD209, CD53, CD82, CDC16, CDC25B, CDC42SE2, CDH10, CDH23, CDK6, CDKAL1, CDKN1C, CDS1, CDV3, CEBPA, CEBPG, CELF2, CELF5, CENPB, CENPK, CENPL, CEP135, CEP192, CEP20, CEP290, CEP78, CERS2, CERS3, CETN3, CFAP61, CFDP1, CGREF1, CHADL, CHAMP1, CHD8, CHI3L1, CHN1, CHRM2, CHRM3, CHRNA10, CHST1, CHST4, CIART, CIROP, CKAP5, CLCF1, CLCNKA, CLDN15, CLEC16A, CLMP, CLN3, CLOCK, CLP1, CLSTN1, CLYBL, CMKLR2, CNOT6, CNTLN, CNTNAP1, COG5, COL13A1, COL26A1, COL6A3, COL9A3, COLQ, COMMD3, COMT, COP1, COPZ1, COQ4, CORO1B, CPAP, CPEB1, CPNE4, CPVL, CRADD, CRISPLD1, CRKL, CROCC2, CROT, CRTC3, CRYL1, CSF1R, CSMD1, CSNK2A2, CSPG4, CTDP1, CTHRC1, CTNNA1, CTNNA3, CTNND1, CTSA, CTSO, CTU2, CTXN1, CUEDC1, CUL9, CUX2, CXXC5, CYP11A1, CYP26A1, CYP26C1, CYP2B6, CYS1, CYSTM1, DCAF5, DCAF6, DCC, DCDC1, DCHS2, DDAH1, DDIT4, DDRGK1, DDT, DEDD2, DENND1A, DESI1, DGCR8, DGKB, DGKD, DHODH, DHX29, DIP2C, DIRAS3, DLD, DLG4, DLGAP1, DNA2, DNAAF3, DNAH7, DNAH9, DNAJB12, DNAJB4, DNAJC1, DNAJC11, DNAJC24, DNER, DNPEP, DNPH1, DOCK4, DOCK8, DPF3, DPH2, DR1, DRC1, DRC3, DRG1, DRG2, DSE, DSTYK, DTX3L, DTYMK, DUSP14, DUSP28, DVL2, DYNLT1, E2F3, EBAG9, ECE1, ECT2, EDN3, EDNRA, EEF1D, EFCAB5, EFHD1, EGFL7, EGR2, EHBP1, EHMT1, EIF2AK4, EIF2B3, EIF2S2, EIF4ENIF1, ELAVL3, ELAVL4, ELF2, ELL, EMC4, EMID1, EMILIN1, EMSY, ENAM, ENPP6, EPS15, EPS8, ERBB4, ERI3, ERO1B, ESR2, ETFB, ETV5, EVI5L, EXOC6, EXT1, EYA2, EZH1, FABP12, FAM131C, FAM162A, FAM229A, FAM240A, FAR1, FARP2, FASTKD4, FAT1, FBXL2, FBXL5, FBXO11, FBXO24, FBXO36, FBXO43, FBXW5, FCHSD2, FCN3, FCRL4, FCRL5, FGD6, FGR, FIS1, FKBP10, FKBP4, FMC1, FMO5, FNBP1L, FOXJ2, FOXJ3, FOXM1, FOXN4, FOXP1, FRY, FSD2, FSHB, FSIP1, FSIP2, FTL, FUBP1, FZD6, G2E3, G6PC1, GABBR2, GABRR1, GALNT18, GAPVD1, GAREM1, GAS7, GATA5, GATA6, GCLC, GCN1, GDAP1, GDAP1L1, GDI2, GET3, GFRA4, GFUS, GGT1, GGT5, GID4, GINM1, GIPC1, GIPC2, GLE1, GLRA3, GLRB, GLTP, GLTPD2, GMDS, GNA14, GNAQ, GNB1L, GNPNAT1, GOLGA1, GOLGA2, GOLPH3L, GPATCH1, GPBP1L1, GPC1, GPC5, GPC6, GPCPD1, GPHN, GPR107, GPR137B, GPR152, GPR179, GPR84, GRB10, GRHL1, GRID2, GSDMB, GSK3A, GSPT1, GSTCD, GSTK1, GSTP1, GSTT1, GSTT2, GSTT4, GSX1, GTF2I, GTPBP4, GTPBP6, GUCY1A2, GYS1, GYS2, HACD1, HCRT, HDAC1, HDAC9, HDDC3, HDLBP, HEATR5A, HEATR5B, HECTD4, HECW1, HECW2, HHAT, HIC2, HIP1R, HIVEP1, HIVEP3, HJV, HMGXB3, HNRNPA1, HNRNPH3, HNRNPR, HOMER2, HOOK2, HORMAD1, HOXA13, HP, HPCAL1, HPDL, HPF1, HPS6, HSD17B12, HSPA12B, HSPA8, HSPB7, HSPB9, IAH1, IARS2, IDH3B, IDI1, IDO1, IFITM1, IFITM3, IFNK, IFT56, IGF1R, IGLON5, IGSF11, IKZF1, IKZF3, IL20RB, IL27, INF2, INHBA, INPP5E, INPP5J, IPO13, IQGAP1, IRAK1BP1, IRAK3, IRF2, IRF8, ISLR2, IST1, ITFG2, ITGA10, ITGB8, ITGBL1, ITIH5, ITPA, IWS1, IZUMO4, JADE1, JAK1, JAK2, JAM3, JARID2, JRKL, JUNB, KANSL1, KANSL1L, KAT2A, KATNA1, KCNA7, KCNAB1, KCNF1, KCNH4, KCNIP1, KCNJ6, KCNK9, KCNMB2, KCNQ1, KCNQ5, KCNT1, KCNT2, KDM2B, KDM5A, KDSR, KHDC1L, KHK, KIAA0319L, KIAA1328, KIDINS220, KIF16B, KIF1C, KIF2C, KLF11, KLF17, KLHDC4, KLHL10, KLHL11, KLHL20, KLHL21, KLHL27, KMT2A, KPNA1, KREMEN1, KRT39, KRT40, KRT83, KRT84, KRT85, KRT86, KRTAP1-1, KRTAP3-1, KRTAP3-3, L3MBTL2, LACTB2, LAMB1, LAMC3, LAMTOR2, LANCL2, LAPTM5, LCA5, LCN12, LCNL1, LCORL, LDB1, LEKR1, LHB, LHFPL3, LHFPL6, LIME1, LIMS1, LIN54, LIN7B, LINGO2, LIPC, LIX1L, LKAAEAR1, LMNA, LMO1, LMO7, LPP, LRBA, LRCH4, LRP2BP, LRP3, LRRC73, LRRC74B, LRRC8E, LRTM2, LSM8, LTO1, LUZP1, LZTS3, MACC1, MACROD2, MACROH2A2, MAFA, MAFG, MAGEF1, MAGI2, MAN2A2, MAP2, MAP2K3, MAP2K4, MAP2K7, MAP3K10, MAP3K6, MAPKAPK5, MARCKSL1, MARCO, MAST1, MAST2, MAST4, MASTL, MATN1, MAVS, MBD2, MBNL2, MCU, MED12L, MED24, MED27, MEGF6, MEGF8, MEIS1, MEIS2, MELK, MEP1B, MESP2, METAP2, METTL3, MEX3A, MFSD1, MGAT4A, MICU1, MICU3, MINDY1, MISP, MIX23, MKLN1, MKRN3, MLLT10, MMACHC, MMP16, MMS19, MNS1, MOB2, MOB3A, MOB3B, MOK, MOSPD3, MPC2, MPHOSPH8, MPPED2, MRC2, MRGBP, MROH6, MROH8, MRPL14, MRPL33, MRPL40, MRPL42, MRPL45, MRPL47, MRPS21, MRRF, MSI1, MTAP, MTCL2, MTF2, MTIF2, MTREX, MUCL1, MUTYH, MVB12B, MYADML2, MYBPC1, MYBPH, MYH11, MYH7, MYH9, MYO3A, MYO3B, MYO5A, MYO5C, MYO9A, MYPN, N4BP2L1, N4BP2L2, NAA16, NACAD, NALCN, NANOG, NAPRT, NASP, NAT16, NAV2, NCDN, NCK1, NCLN, NCOR2, NCS1, NDFIP2, NDRG2, NDST1, NDUFA10, NDUFA11, NDUFB5, NDUFV1, NEBL, NEU4, NEURL2, NF2, NFE2, NFIC, NFIX, NGDN, NIBAN1, NIPA1, NIPA2, NIPBL, NKAIN3, NKX2-5, NLN, NOP56, NOTCH1, NPAS3, NPB, NPFFR2, NR1D1, NR2C1, NR4A1, NRCAM, NRF1, NRG3, NRIP2, NRP1, NRP2, NRXN2, NSFL1C, NSG1, NSMCE2, NSRP1, NT5C3A, NT5C3B, NTF4, NUDT3, NUDT4, NUP205, NUP214, NUP37, NUP98, NUPR1, NXPE2, NYAP1, OAZ1, ODAD3, ODC1, ODF2, OGFR, OIT3, OLFM1, OMA1, OPRL1, OR4F15, OR5D13, OR5D18, OSBPL8, OST4, OTOF, P2RX6, P2RY12, P2RY13, P3H4, P4HA1, PACSIN2, PADI6, PAFAH1B3, PAK6, PAM, PANK2, PANK4, PAPOLG, PAQR9, PARD3B, PARG, PARM1, PARP14, PARP4, PARP8, PARP9, PARPBP, PBLD, PCBD2, PCDH15, PCDH9, PCIF1, PCOLCE, PCYT2, PDCD1, PDE1C, PDE2A, PDE4DIP, PDE6A, PDE8A, PDGFC, PDS5B, PDZK1IP1, PEAK3, PEPD, PEX11B, PFDN4, PGAP1, PGLYRP2, PGR, PGS1, PHETA1, PHF11, PHF13, PHF23, PHF5A, PHIP, PHTF2, PI15, PI4KA, PIAS1, PIBF1, PIEZO1, PIGV, PIK3C3, PIK3R1, PIP4K2A, PIP5K1A, PITPNA, PJA2, PKD1L3, PKHD1L1, PKN1, PKNOX2, PLA2G1B, PLA2G3, PLAU, PLBD1, PLCB4, PLCE1, PLCH2, PLCXD1, PLD2, PLEK, PLEKHG3, PLEKHH3, PLEKHM1, PLOD3, PLPPR3, PLTP, PLXNA2, PM20D2, PMCH, PML, PNPLA5, POC1B, PODXL, POLD4, POLR1C, POLR3GL, POMT1, PPARD, PPM1L, PPP1R2, PPP1R7, PPP1R9A, PPP2R2B, PPP2R5C, PPP3CA, PPWD1, PRC1, PRDM11, PRDM14, PRDM16, PRDX1, PRDX2, PREX2, PRKACB, PRKAR2B, PRKCSH, PRKD1, PRPF3, PRPF6, PRR19, PRR36, PRRC2B, PRUNE2, PSMB6, PSMD4, PTBP1, PTGDS, PTGER1, PTGFR, PTHLH, PTPN11, PTPN12, PTPN2, PTPN9, PTPRCAP, PTPRH, PTPRM, PTPRO, PUS10, PXN, PYCR1, PYCR3, R3HDM1, RAB22A, RAB25, RAB2B, RAB35, RAB3GAP2, RAB5C, RAB7A, RAB8B, RALGAPA2, RALY, RAMP2, RAN, RANBP1, RANBP3, RANGAP1, RAP1GAP2, RAPGEF2, RASAL3, RASSF2, RBBP4, RBFOX1, RBFOX3, RBKS, RBM18, RBM26, RBM8A, RC3H1, RCAN2, RCBTB1, RCC2, RCCD1, RDH10, REL, RELN, RESF1, RFX2, RGL3, RGS19, RGS22, RHBDD1, RHBDD3, RHBDL3, RILPL1, RIMBP3B, RIMS2, RIN2, RNASE13, RNASE2, RNASEH2A, RNF11, RNF166, RNF17, RNF183, RNF19A, RNF19B, RNF215, RNF24, RNF34, RNF43, RNLS, RNPEPL1, RP9, RPA1, RPE, RPL38, RPLP0, RPN1, RPN2, RPS17, RPS27L, RPS3A, RPS6KA5, RPS6KB2, RPS8, RREB1, RSBN1L, RSL1D1, RSL24D1, RSU1, RTBDN, RTKN2, RTN4R, RTN4RL1, RTP5, RUFY2, RUNDC3B, RUVBL2, RXRA, SAE1, SALL2, SAMHD1, SANBR, SAP25, SARM1, SAXO1, SBF2, SCAI, SCD5, SEBOX, SEC14L2, SEC16A, SEH1L, SELENOM, SEMA3A, SEMA3C, SEMA3E, SEMA4A, SERPINB11, SERPINE2, SERPING1, SETDB1, SF3A1, SFI1, SH2B1, SH2B3, SH3D19, SHISA9, SIAH2, SIGLEC1, SIK2, SIL1, SIN3A, SIRPB2, SIRT4, SIRT7, SKAP2, SKIDA1, SKOR2, SLC12A6, SLC12A8, SLC16A12, SLC1A2, SLC23A2, SLC25A13, SLC25A16, SLC26A2, SLC29A4, SLC2A3, SLC2A4RG, SLC30A9, SLC39A2, SLC43A1, SLC43A2, SLC46A1, SLC4A1, SLC4A11, SLC4A1AP, SLC4A8, SLC5A1, SLC5A4, SLC5A9, SLC6A13, SLC7A10, SLC7A4, SLCO5A1, SLITRK3, SMAD7, SMARCC1, SMARCE1, SMKR1, SMTN, SMTNL1, SMYD3, SNAP29, SNAPC2, SNED1, SNN, SNRNP70, SNRPB, SNRPD3, SNU13, SNX33, SOCS2, SOCS3, SOX18, SOX2, SOX4, SOX9, SP4, SPAG1, SPAG16, SPAG6, SPATA25, SPEF1, SPIDR, SPP1, SPPL3, SPRED2, SPTB, SPTBN1, SRARP, SRCIN1, SRF, SRFBP1, SRPK2, SSH3, ST3GAL3, ST7, STAG1, STARD10, STARD13, STIL, STK17B, STK25, STK39, STOML1, STRIP2, STRN, STX17, STX18, STXBP4, STXBP6, STYX, SULF1, SULT4A1, SUPT16H, SUPT4H1, SWAP70, SWI5, SWT1, SYBU, SYN3, SYNC, SYNM, SYT5, SYTL1, SYTL3, TACC2, TACR2, TADA2A, TAF1B, TAF8, TAL1, TANGO2, TAOK3, TAS2R10, TAS2R40, TAS2R41, TAS2R7, TAS2R8, TAS2R9, TASOR2, TASP1, TAT, TBC1D2, TBK1, TBX1, TBX3, TBX5, TCEA2, TCF12, TCF4, TCFL5, TDO2, TEF, TENM4, TENT4B, TESK2, TET1, TEX14, TEX50, TEX52, TFAP2E, TFDP2, TFEB, TFR2, TGFBI, TGFBR3L, TGIF1, TGM3, TGM6, THAP3, THAP4, THAP9, THRA, TIA1, TIGD5, TIMM10, TIMM23, TIMP3, TJAP1, TJP1, TK2, TLDC2, TLK1, TM4SF5, TMBIM4, TMC2, TMCC3, TMCO1, TMEM108, TMEM116, TMEM132D, TMEM134, TMEM145, TMEM165, TMEM176B, TMEM181, TMEM222, TMEM33, TMEM60, TMEM63B, TMEM69, TMEM86B, TMTC1, TMTC3, TNFSF10, TNKS, TNNI3, TNNT1, TNRC18, TNRC6B, TOR1A, TOR1B, TOX4, TP53I11, TP73, TPPP2, TPRG1L, TRAF2, TRAM1, TRAPPC13, TRAPPC8, TRAPPC9, TRHDE, TRIM23, TRIM44, TRIM62, TRIQK, TRIR, TRMT2A, TRPC4, TRPV4, TRUB2, TSC22D4, TSHZ2, TSLIG1, TSPAN13, TSPAN15, TSPAN18, TSPAN19, TSSK3, TTC23, TTC39A, TTC9B, TTYH2, TUBG2, TUFM, TUSC3, TXNDC11, TXNIP, TXNL4B, TXNRD1, TXNRD2, TYSND1, UBE2D2, UBE2L3, UBE2N, UBN2, UBP1, UBQLN4, UBTD1, UBXN4, UFSP2, UGGT2, UNC45A, UNC79, UNC80, UNCX, UPF3A, UQCRFS1, USH2A, USP10, USP20, USP40, USP44, UTP20, VCL, VGF, VGLL2, VIT, VMAC, VMO1, VOPP1, VPS13A, VPS37B, VPS4B, VPS72, VPS8, VSIG10L, VTN, VXN, WAC, WASF2, WDFY3, WDPCP, WDR20, WDR31, WDR37, WDR5B, WDR88, WDTC1, WFDC1, WHAMM, WIPF1, WIZ, WLS, WNK1, WNT2, WRAP73, WWC2, WWOX, XPO5, XPOT, XPR1, XRCC6, XYLT1, YIPF3, YLPM1, YME1L1, YPEL4, YWHAQ, ZAR1L, ZBTB46, ZBTB8A, ZC3H3, ZC3H7B, ZC3HAV1, ZCWPW2, ZDHHC5, ZFAND3, ZFHX3, ZFP3, ZFR2, ZIC2, ZIC5, ZMYND11, ZNF140, ZNF148, ZNF18, ZNF232, ZNF260, ZNF277, ZNF300, ZNF335, ZNF385A, ZNF385D, ZNF423, ZNF438, ZNF526, ZNF566, ZNF592, ZNF594, ZNF613, ZNF706, ZNF804A, ZNF804B, ZNF821, ZNF831, ZNF891, ZNG1B, ZNHIT1, ZNRF3, ZPBP2, ZSWIM1, ZSWIM3, ZSWIM6
Column: DataSheet1.xlsx-Table_S8-Unnamed_4
Caption: Click here for additional data file

Paper: PMC9001881 (part 2 of 2)
